Paper: PMC4189470
Gene lists read by software from the paper's tables and supplementary files (Rummagene). Names were converted to human gene symbols, whatever the organism studied; row order is not kept.

Column: jcp-18-227.nxml--Effect
Genes (9): BAP1, BCL2, CSF1, DLK1, MEST, MLH1, MSX2, PTEN, VEGFA
